Paper: PMC13130669 (part 3 of 3)
Gene lists read by software from the paper's tables and supplementary files (Rummagene). Names were converted to human gene symbols, whatever the organism studied; row order is not kept.

Column: mmc8.xlsx-Table_S7C-symbol
Genes (1453): A2ML1, A4GALT, ABCA13, ABCA8, ABHD17C, ABI3BP, ABO, ACER2, ACHE, ACKR4, ACP3, ACSL5, ACTA2, ACTG2, ADAD2, ADAM12, ADAM19, ADAM33, ADAM8, ADAMTS12, ADAMTS14, ADAMTS2, ADAMTS4, ADAMTS5, ADAMTS7, ADAMTS8, ADAMTSL1, ADCYAP1, ADGRE3, ADGRF1, ADGRG3, ADIPOQ, ADIRF, ADPRHL1, ADRA1D, ADRB3, AEBP1, AFAP1L2, AGR2, AGR3, AGRP, AHCYL2, AHNAK2, AHRR, AIM2, AIPL1, AK5, AKAP12, ALDH1A3, ALDH1L2, ALDH3A1, ALG1L2, ALOX15B, ALOX5AP, ALPG, ALPP, AMIGO2, AMZ1, ANGPT4, ANGPTL5, ANGPTL7, ANK1, ANKFN1, ANKK1, ANKRD22, ANKRD35, ANKRD40CL, ANKRD66, ANLN, ANO1, ANTXR1, ANXA1, ANXA10, AOC1, AOC3, AP1S3, APCDD1L, APELA, APOBEC1, APOBEC4, APOD, APOL1, AQP2, AQP5, AQP6, AREG, ARHGAP20, ARHGAP23, ARHGAP27, ARHGAP32, ARHGEF4, ARK2C, ARL14EPL, ARMC3, ARMH4, ARRDC4, ARSH, ART5, ASPHD2, ASXL3, ATP10A, ATP10B, ATP2A3, AUNIP, AXL, B3GALT5, B3GNT6, B4GALNT3, BARX1, BASP1, BCAR3, BCAS1, BCAT1, BCL2A1, BCL2L14, BCL2L15, BCL2L2-PABPN1, BCO1, BEAN1, BHLHE40, BIK, BIRC7, BLACAT1, BMP3, BMP4, BMPR1B, BMX, BNC2, BNIP5, BOC, BPI, BPIFB1, BRINP3, BTBD16, BTBD17, BTG3, BTNL3, BTNL8, C10orf53, C11orf87, C11orf96, C12orf56, C13orf42, C16orf89, C19orf33, C1GALT1, C1QL2, C1QTNF12, C2CD4B, C5AR1, C6orf118, C6orf15, C7orf57, C9orf152, CA7, CABP4, CACNA1A, CACNA1B, CACNB4, CACNG1, CACNG4, CACNG6, CALHM3, CALR3, CAPG, CAPN8, CAPN9, CAPNS2, CAPSL, CASP14, CASQ2, CASR, CATSPER1, CAVIN3, CBLC, CCDC181, CCDC187, CCDC190, CCDC60, CCDC80, CCDC81, CCHCR1, CCIN, CCK, CCL11, CCL13, CCL18, CCL23, CCL7, CCN2, CCN4, CCNA1, CCNI2, CCRL2, CD109, CD163, CD164L2, CD209, CD300E, CD36, CD44, CD55, CD70, CD8B2, CD9, CDA, CDC42EP2, CDC42EP3, CDC42EP5, CDCA7, CDCP1, CDH11, CDH15, CDH17, CDH26, CDH3, CDK15, CDX1, CDX2, CEACAM1, CEACAM18, CEACAM3, CEACAM5, CEACAM6, CEBPE, CEMIP, CFAP126, CFAP276, CFAP300, CFAP45, CFAP47, CFAP54, CFAP58, CFAP61, CFAP65, CFAP73, CFAP77, CFAP95, CFD, CGAS, CGB2, CGB3, CGB5, CGB7, CGB8, CHGA, CHL1, CHP2, CHRDL1, CHRNA1, CHRNA3, CHST11, CHST5, CHST6, CHSY3, CIBAR2, CIDEC, CILP, CKMT1A, CKMT1B, CLC, CLCA2, CLCA4, CLCN1, CLDN18, CLDN4, CLEC18A, CLEC5A, CLIC3, CLIC4, CLMP, CLSTN1, CMA1, CMTM7, CNN1, CNTNAP3, COL10A1, COL11A1, COL12A1, COL15A1, COL16A1, COL17A1, COL1A1, COL1A2, COL24A1, COL3A1, COL4A6, COL5A1, COL5A2, COL6A1, COL6A2, COL6A3, COL6A5, COL7A1, COL8A1, COLEC12, COTL1, COX6B2, COXFA4L3, CPA3, CPA4, CPA6, CPNE4, CPXM1, CPXM2, CPZ, CR1, CRABP1, CRABP2, CREB3L1, CREG2, CRISP3, CRISPLD1, CRISPLD2, CRLF1, CRTAC1, CRYBG1, CRYBG2, CRYGN, CSDC2, CSF2, CSF3, CST1, CST2, CST4, CST5, CST6, CSTB, CSTL1, CT83, CTHRC1, CTSE, CTSG, CTSK, CTSV, CXCL16, CXCL17, CXCL3, CYB5R2, CYP19A1, CYP24A1, CYP27C1, CYP2F1, CYP2S1, CYP2W1, CYP4B1, CYSRT1, DACT1, DAPP1, DAW1, DCSTAMP, DDIT4, DDR2, DDX60L, DES, DGKA, DGKB, DHDH, DHH, DHRS9, DIO2, DKK1, DKK2, DKK4, DLX5, DMRTA2, DNAAF6, DNAH3, DNAI3, DNAJA4, DOK5, DPYSL3, DQX1, DRC1, DRD1, DRD2, DRD5, DRP2, DSG3, DSG4, DTHD1, DTX2, DUOXA2, E2F7, ECM1, EDIL3, EDN1, EDN3, EFHC2, EFHD2, EFNB1, EFNB2, EGFL6, ELAPOR1, ELF5, ELN, ELOVL4, EMILIN1, EMP1, EMP3, ENKUR, ENPP6, ENTHD1, EPHA2, EPHA4, EPHX4, EPSTI1, EREG, ERMN, ERN2, ETS2, EVPL, EXTL1, EYA2, EZR, F13A1, F2RL2, F2RL3, F3, FA2H, FABP4, FAIM2, FAM107A, FAM13A, FAM177B, FAM216B, FAM3C, FAM3D, FAM81B, FANCD2OS, FAP, FAT2, FBLN1, FBLN2, FBN1, FBN2, FBP2, FBXL13, FBXO32, FBXW10B, FCGR2A, FER1L6, FERMT1, FEZF1, FGF10, FGF11, FGF18, FGF19, FGF2, FGF20, FGF5, FGFBP1, FHAD1, FHL2, FHL5, FLNB, FMN1, FMN2, FNDC1, FNDC11, FOS, FOSB, FOSL1, FOXB1, FOXC2, FOXD1, FOXD3, FOXI1, FOXL1, FOXL2, FOXQ1, FPR2, FRMD5, FRMPD3, FSTL1, FUT2, FUT8, FUT9, FXYD3, FXYD7, G0S2, GABRP, GABRQ, GAL, GALNT12, GALNT3, GALNT4, GALNT5, GALNT6, GALNT7, GALNT8, GALNT9, GAN, GAP43, GAS1, GAS2L2, GASK1B, GATA1, GATA3, GBP6, GCNT1, GCNT3, GCOM1, GDF10, GDF5, GDPD2, GDPD3, GJB2, GJB3, GJB4, GJB5, GJB6, GJB7, GJC2, GLB1L2, GLI2, GLT8D2, GNA15, GNG4, GPA33, GPAT2, GPC5, GPM6B, GPNMB, GPR153, GPR156, GPR160, GPR21, GPR68, GPR78, GPR87, GPRC5A, GRAMD2A, GREM1, GRIK2, GRIK3, GRIK5, GRIN2D, GRM2, GSC, GSDMB, GSDMC, GSN, GUCA1A, GUCY2C, GXYLT2, H1-3, H1-5, H2AC12, H2BC9, H3C8, HAPLN3, HAS2, HBA1, HBB, HBEGF, HCAR1, HCAR2, HCAR3, HCRTR1, HDC, HEPACAM2, HEPH, HHIP, HHLA2, HIF3A, HILPDA, HK2, HK3, HLA-B, HLA-C, HLA-G, HMGA1, HMGA2, HORMAD1, HOXA11, HOXA13, HOXA3, HOXA7, HOXB13, HOXB2, HOXB3, HOXB4, HOXB6, HOXB7, HOXB8, HOXB9, HOXC11, HOXC12, HOXC5, HOXC6, HOXC8, HPDL, HPGD, HRH1, HS3ST3A1, HS3ST5, HSPA1B, HSPA6, HSPB7, HTR1B, HTR1D, HTR2A, HTRA3, ICAM5, IFI27, IFI44L, IFITM1, IFNE, IFNL1, IGF1, IGF1R, IGF2BP2, IGFL2, IGFL3, IGSF10, IHH, IKZF2, IL11, IL17B, IL17C, IL1A, IL1RN, IL20RA, IL20RB, IL2RA, IL31RA, IL33R, IL37, IL5RA, IL6, INA, INHBA, INPP4B, INSC, INSYN2B, IQSEC3, IRAG2, IRAK2, IRAK3, IRX5, ISL1, ISLR, ITGA11, ITGA2, ITGA3, ITGA6, ITGB4, ITGB6, ITLN1, ITPRID1, ITPRIP, JCHAIN, JPH1, JPH2, JPT1, KANK4, KBTBD12, KCNE1, KCNE3, KCNJ12, KCNJ3, KCNK1, KCNK10, KCNK3, KCNK7, KCNMB1, KCNMB4, KCNN4, KCNQ4, KCP, KCTD14, KCTD16, KERA, KHDRBS2, KIAA1549L, KIAA1755, KIF7, KIRREL2, KIT, KITLG, KLF4, KLF5, KLHDC7B, KLHL14, KLHL35, KLK1, KLK10, KLK5, KLK6, KLK7, KLK8, KPNA7, KRABD1, KRT1, KRT13, KRT14, KRT15, KRT17, KRT19, KRT20, KRT4, KRT5, KRT6A, KRT78, KRT9, L1CAM, L1TD1, LAMA3, LAMA4, LAMB3, LAMC2, LANCL3, LBHD2, LEFTY1, LEMD1, LEP, LFNG, LGALS12, LGALS3, LGALS7, LGALS7B, LGI4, LGR5, LGR6, LHB, LHFPL2, LHFPL7, LHX5, LILRA6, LILRB5, LIMA1, LIPH, LIPN, LMNTD1, LMO3, LMO4, LMO7, LMOD1, LOC102723475, LOX, LOXL2, LPAR1, LPAR3, LPAR4, LPAR5, LPCAT2, LPCAT4, LRFN5, LRP4, LRRC10B, LRRC15, LRRC17, LRRC31, LRRC43, LRRC71, LRRC8A, LRRIQ4, LRRK1, LRRN1, LRRN4CL, LRRTM1, LSAMP, LTBP1, LUM, LUZP2, LVRN, LY6D, LY6E, LY6G6C, LY6H, LY6K, LY75, LY75-CD302, LYPD2, LYPD3, LYPD5, LYVE1, M1AP, MACC1, MALL, MAMDC2, MAMSTR, MAP3K19, MAP3K5, MARCO, MATN2, MATN3, MATN4, MB21D2, MBOAT2, MCEMP1, MCU, MECOM, MEDAG, MEGF11, MEOX2, MEP1A, MFAP2, MFAP5, MGAM, MGAM2, MGAT3, MGAT5B, MIA, MICB, MISP, MLC1, MLF1, MLPH, MME, MMEL1, MMP1, MMP11, MMP12, MMP13, MMP14, MMP17, MMP19, MMP2, MMP28, MMP8, MORN5, MPZL2, MRC1, MROH6, MROH9, MS4A2, MS4A8, MSLN, MSMB, MSX2, MTHFD2, MTUS2, MUC1, MUC12, MUC16, MUC17, MUC2, MUC3A, MUC4, MUC5AC, MUC5B, MUC6, MUCL1, MUCL3, MUSTN1, MXD1, MXRA5, MXRA8, MYB, MYBPC1, MYEOV, MYH11, MYH13, MYH14, MYH16, MYH8, MYL11, MYL2, MYO1A, MYO7B, MYOF, MYOM3, MYOT, NAGS, NBL1, NCMAP, NDE1, NECTIN1, NEFM, NEGR1, NET1, NETO1, NHERF4, NHLH2, NHS, NIBAN1, NID2, NIPAL4, NKAIN2, NKAIN3, NKAIN4, NKX1-2, NKX2-3, NKX3-2, NKX6-1, NKX6-2, NMU, NMUR2, NOG, NOSTRIN, NOX4, NOXO1, NPSR1, NR1I2, NR4A1, NR4A2, NR4A3, NRIP3, NRK, NRP2, NRXN1, NT5E, NTF4, NTM, NTNG1, NTRK1, NTSR1, NUDT4, NWD1, NXF3, NXPE2, NXPH3, NYNRIN, OAS2, OAS3, OASL, ODAD1, OGN, OLFM4, OLFML2B, OLIG2, OMD, ONECUT3, OPRK1, OR52N2, OSBPL10, OSCAR, OSM, OSR1, OSR2, OVCH2, OVOL1, OVOL3, P2RX1, P3H3, P4HA3, PADI1, PALLD, PAPPA, PARM1, PARN, PAX9, PCARE, PCDH1, PCDH10, PCDH7, PCDHA13, PCDHAC1, PCSK1, PDE1B, PDE4D, PDGFRL, PDIA2, PDK4, PDLIM3, PDLIM4, PDPN, PDZRN3, PEG10, PELI2, PENK, PFN2, PGBDF, PGC, PHACTR3, PHGR1, PHYHIP, PI15, PI16, PIANP, PIM1, PIP5K1B, PIWIL1, PIWIL2, PKIA, PKP2, PKP3, PLA2G10, PLA2G2F, PLA2G4A, PLA2R1, PLAAT2, PLAAT3, PLAAT4, PLAAT5, PLAC1, PLAC8, PLAG1, PLAT, PLAU, PLAUR, PLBD1, PLCH1, PLCH2, PLEK2, PLEKHS1, PLN, PLP1, PLPP4, PLPPR4, PLPPR5, PLTP, PLXNA1, PMAIP1, PMCH, PMP2, PNMA2, PNMT, PODNL1, PODXL, POPDC1, POPDC3, POSTN, POU2AF2, POU2F3, POU4F1, POU5F1, PPARG, PPP1R14D, PPP1R1B, PPP3CA, PRB3, PRDM8, PRIMA1, PRKCG, PRKCI, PRKG2, PRND, PROCR, PRPH2, PRR15, PRR15L, PRR4, PRR5L, PRRX1, PRRX2, PRSS1, PRSS12, PRSS2, PRSS3, PRSS33, PRSS41, PRSS51, PRSS57, PRUNE2, PRXL2B, PSAPL1, PSCA, PSG4, PTGER3, PTGES, PTGIS, PTGS2, PTK6, PTPN5, PTPRN, PTPRN2, PTPRR, PTPRZ1, PTX3, QPCT, RAB31, RAB44, RAB6D, RAD51AP2, RAET1G, RAET1L, RAPGEFL1, RARRES1, RBP3, RCN3, RD3, REG4, REN, RETN, RFLNA, RFPL4B, RFX8, RGMA, RGS16, RGS20, RGS22, RGS6, RHBDL2, RHCE, RHCG, RHOF, RIIAD1, RIMKLB, RIMS4, RIPK3, RIPPLY3, RNASE1, RNASE2, RNF103-CHMP3, RNF183, RNF186, RNF19B, RNF223, RNF39, ROPN1L, ROR2, ROS1, RP1, RPE65, RPTN, RSPH4A, RSPO1, RTKN2, RTL3, RUNX2, RXFP3, RXFP4, RYBP, RYR1, S100A2, S100A4, S100A5, S100P, SACK1A, SACK1C, SACK1E, SAMD9, SAPCD2, SAV1, SAXO5, SBNO2, SCARA3, SCARA5, SCEL, SCG2, SCG5, SCGB1A1, SCGB3A1, SCGB3A2, SCIN, SCN2A, SCN2B, SCN3A, SCNN1A, SCNN1B, SCNN1G, SCRG1, SCT, SCUBE3, SDR16C5, SEMA3A, SEMA3B, SEMA3C, SEMA3F, SEMA4B, SEMA7A, SERPINB11, SERPINB2, SERPINB3, SERPINB5, SERPINB7, SERTAD4, SFN, SFRP1, SFRP2, SFRP4, SFTA2, SH2D1B, SH3BGRL2, SH3PXD2A, SH3RF2, SHC3, SHISA6, SHISAL1, SHOC1, SHOX2, SHROOM3, SIDT1, SIGLEC12, SIGLEC6, SIX1, SIX4, SLAMF9, SLC11A1, SLC15A2, SLC16A1, SLC16A10, SLC16A4, SLC16A5, SLC1A3, SLC22A14, SLC24A2, SLC28A2, SLC2A1, SLC2A3, SLC2A5, SLC35D3, SLC37A2, SLC38A5, SLC39A12, SLC39A2, SLC39A4, SLC44A4, SLC5A3, SLC6A14, SLC6A20, SLC6A7, SLC7A11, SLC7A5, SLC7A8, SLC8A2, SLC9A2, SLC9A4, SLC9B2, SLCO4A1, SLITRK6, SLMAP, SLURP1, SLURP2, SMIM3, SMIM31, SMIM35, SMIM41, SMPDL3B, SNAI2, SNCA, SNCG, SNED1, SNX31, SOCS3, SOX10, SOX2, SOX21, SOX30, SOX7, SP6, SPACA4, SPARC, SPARCL1, SPATA22, SPDEF, SPINK4, SPINK5, SPINK7, SPMAP2L, SPMIP1, SPMIP11, SPMIP6, SPOCD1, SPOCK1, SPOCK3, SPON1, SPRR1B, SPRR2A, SPRR2D, SPRR3, SPTSSB, SRGN, SRMS, SRPX, SSC5D, ST6GALNAC1, ST6GALNAC2, ST6GALNAC5, STAC, STEAP1, STEAP2, STEAP4, STK31, STK38L, STON2, STPG4, STRA6, STX19, STYK1, SULF1, SULT1A4, SULT1B1, SULT1E1, SUPT20HL1, SUSD2, SUSD5, SVOPL, SYCP2, SYN2, SYNC, SYNDIG1, SYT10, SYT5, SYT9, SYTL1, SYTL2, SYTL5, TAAR1, TAC1, TAC3, TACSTD2, TAGLN, TAGLN3, TAS1R1, TBC1D2, TBX18, TBX20, TBX5, TBX6, TCEAL2, TCEAL5, TCEAL7, TCN1, TCP11, TEKT1, TENM3, TENT5B, TEX26, TFF3, TGFB1I1, TGFBI, TGM4, TH, THBS2, THBS4, TICRR, TIMP3, TINAGL1, TLL1, TLL2, TLX1, TLX2, TM4SF20, TMBIM1, TMC5, TMC7, TMCC3, TMEFF2, TMEM150B, TMEM158, TMEM164, TMEM200A, TMEM213, TMEM215, TMEM229A, TMEM238L, TMEM35A, TMEM40, TMEM45B, TMEM47, TMEM92, TMPRSS11D, TMPRSS4, TMPRSS5, TMTC2, TNFRSF21, TNFRSF6B, TNFSF18, TNFSF4, TNFSF9, TNK2, TNNC1, TNNC2, TNNI2, TNNI3, TNNT3, TNS4, TOR4A, TP53AIP1, TP63, TP73, TPBGL, TPM2, TPRG1, TPSAB1, TPSB2, TPSD1, TRAK1, TREM1, TRHDE, TRIM16, TRIM29, TRIM31, TRIM54, TRIM7, TRPM6, TRPS1, TSKU, TSPAN1, TSPAN13, TSPAN2, TSPAN3, TSPAN5, TSPAN8, TTC29, TTC9B, TUBAL3, TWIST1, TWIST2, TWSG1, TXNIP, UBXN10, UCN2, ULBP2, UNC13C, UPK1B, UPK2, UPK3B, USP54, VCAN, VDR, VGLL1, VILL, VIPR1, VIT, VRTN, VSIG1, VSIG2, VSIG4, VSNL1, VSTM1, VSTM2L, VWA2, VWA3A, VWA3B, VWA5B1, WDR38, WDR49, WDR86, WFDC1, WFDC10B, WFDC13, WFDC3, WFIKKN2, WNK4, WNT11, WNT16, WNT2, WNT5B, WNT7A, WSCD2, WT1, XG, XIRP1, XK, XKR7, XKRX, XYLT1, YBX2, ZBBX, ZBED2, ZBTB7C, ZDHHC20, ZNF185, ZNF365, ZNF474, ZNF488, ZNF750, ZNF860

Column: mmc8.xlsx-Table_S7D-Symbol
Genes (595): A4GNT, ABCC4, ABHD3, ACCSL, ACMSD, ACSM1, ACSS1, ACTN2, ADAMTS16, ADARB2, ADCY8, ADRA2C, AFF3, AGBL3, AGT, AJAP1, AKAP7, AKT3, ALDH3B2, ALKAL1, ALKAL2, ANGPTL1, ANKDD1B, ANKRD1, ANKRD2, ANKRD33B, ANXA13, ANXA9, APBB1IP, APCDD1, AQP1, AQP4, ARHGAP40, ARNT2, ART4, ASB18, ASPNAT, ATP12A, ATP13A5, ATP1A3, ATP2B2, ATP8A2, AVPR1B, B3GALT1, B3GALT2, B3GAT1, B4GALNT2, BBOX1, BCL2, BCL2L10, BCO2, BDKRB1, BEGAIN, BEX2, BICC1, BIVM, BIVM-ERCC5, C10orf90, C11orf42, C11orf52, C1orf94, C2orf15, C3orf22, C6orf141, CABP1, CACNA1D, CACNG5, CAGE1, CALCA, CALCB, CATSPERT, CBLN2, CCDC125, CCDC54, CCDC87, CD207, CDC20B, CDH12, CDH16, CDH22, CDH6, CEACAM7, CELF5, CEND1, CENPVL1, CFAP221, CFTR, CHRM1, CHRNA6, CHRNB2, CHRNB3, CHRND, CHST4, CHST9, CITED1, CKMT2, CLCNKA, CLCNKB, CLDN10, CLDN6, CLDN8, CLDN9, CLGN, CLVS1, CMYA5, CNGB1, CNNM1, CNTF, CNTNAP5, COL11A2, COL9A1, COL9A2, COLGALT2, CPA2, CRHR1, CRLF2, CRMP1, CRP, CRYAB, CRYM, CSGALNACT1, CSN3, CSPP1, CTNND2, CTSH, CTTNBP2, CTXN2, CTXND1, CX3CR1, CXCL6, CYFIP2, CYP26B1, CYP3A7, CYP4F22, CYS1, DACH2, DACT2, DCC, DCDC2, DDI1, DEFB132, DLK1, DMRT1, DMRT2, DMRTC1B, DNAH10, DNAH14, DNAH5, DNAJC22, DNAJC6, DNER, DPP10, DPYSL5, DSCAM, DSEL, DSTYK, DUX4, ECEL1, EDA, EFHB, EGLN1, EIF4E1B, ELAVL3, ELK4, ELOVL2, ELOVL7, EN2, ENAM, ENPP2, ENPP5, ENTREP2, EPHA6, EPHA7, ERBB4, ERICH5, ESRRG, EVC, FAM135B, FAM171A1, FAM240A, FAM3B, FAM86B2, FAM90A11, FAM90A12, FAM90A20, FAM90A24, FAM90A26, FAT3, FDCSP, FGF12, FGFR2, FGFR3, FIGNL2, FLRT2, FMO1, FOXI3, FOXO6, FRAS1, FRMD4A, FRMPD1, FUT6, FXYD2, FXYD6-FXYD2, FYB2, FZD9, GABBR1, GABRA5, GABRB3, GABRG1, GABRG3, GAD2, GALNT18, GCM1, GCNT4, GDF7, GDNF, GFAP, GGT6, GGTLC1, GJB1, GMNN, GOLGA7B, GORAB, GP2, GPR143, GPR31, GPR75, GREP1, GRID1, GRIK4, GRIN2A, GRM3, GRM5, GRM8, H1-6, H2BC18, H4C5, HABP2, HCN4, HHEX, HLA-DQB2, HMX3, HNF1B, HOGA1, HOMER2, HOOK1, HRK, HRNR, HSD17B11, HTN3, HUNK, IGFBPL1, IGSF1, IGSF5, INHA, INHBE, INSYN2A, IRX2, IRX6, ISX, ITGAD, ITIH5, KANSL1L, KATNAL2, KCNC2, KCNH1, KCNH2, KCNH3, KCNH5, KCNH6, KCNJ11, KCNJ13, KCNJ16, KCNK2, KCNK9, KCNMA1, KCNV1, KCTD3, KCTD4, KEL, KIAA1210, KIF6, KLB, KNDC1, KRT40, KRT83, KRTAP1-1, KSR2, LAMA1, LARGE2, LCORL, LDLRAD1, LENEP, LHFPL3, LHFPL4, LHX4, LIMS4, LINGO1, LMX1B, LOC102724560, LONRF2, LPGAT1, LRFN2, LRIG3, LRP2, LRRC14B, LRRC7, LRRN4, LRRTM4, LYPD6, LYPD6B, MAB21L2, MAOB, MAP10, MAP2, MAP3K21, MAPT, MBOAT4, MC2R, MCCC1, MCOLN3, MDH1B, MED22, MEIS2, MEX3A, MFSD6L, MKKS, MLNR, MMP24, MPV17L, MRGPRE, MROH2A, MROH2B, MSMP, MTCL1, MTNR1A, MUC20, MYEF2, MYO3A, MYOM2, NALF2, NANOS1, NAP1L2, NBPF12, NCR3LG1, NDST4, NEFL, NELL1, NEURL3, NINL, NKX2-5, NLGN1, NLRP11, NME5, NPIPA8, NPPB, NPPC, NPTX2, NR2E3, NR5A2, NRAP, NRG3, NTS, NUAK2, NXPH4, OCA2, OCLN, OGDHL, ONECUT1, OR11A1, OR12D2, OR2I1, OR2L13, OR5H1, OTOG, OTP, OXTR, P2RX3, PADI3, PAK5, PAQR5, PAQR9, PAX2, PBX3, PCDH19, PCDHA3, PCDHGB4, PDE7B, PDE8B, PDGFD, PDILT, PDZK1, PF4V1, PGBD5, PHYHIPL, PID1, PIEZO2, PIK3AP1, PKHD1, PLD5, PLEKHB1, PLEKHD1, PLEKHG4B, PNPLA3, PPARGC1A, PRAMEF7, PRKAB2, PRLR, PROX1, PRR23D2, PRR36, PSG1, PSG3, PSG5, PSG8, PSG9, PTCHD3, PTGFR, PTH2R, PTPRD, PYDC1, RAB3IP, RAB6B, RALYL, RAPGEF5, RBFOX1, RDH12, REG1B, RFX4, RGS4, RGS5, RHO, RHOXF2, RIC8B, RIPOR3, RNASE7, RNF133, RNF148, RNF150, RNF182, RPS6KA6, RTN4RL1, RTP2, S100A1, SACK1H, SALL1, SALL3, SATL1, SCAMP3, SCAND3, SCD5, SCGB1D2, SCGN, SCTR, SEC14L4, SEMA5B, SEMA6A, SERPINA5, SERPINA6, SERTM2, SEZ6, SFRP5, SH2D5, SH3GL2, SHISA9, SHISAL2A, SIGLEC15, SIM1, SLC12A2, SLC13A1, SLC16A12, SLC16A7, SLC17A1, SLC17A4, SLC18A1, SLC23A1, SLC28A3, SLC2A12, SLC30A10, SLC30A2, SLC34A2, SLC35F3, SLC38A11, SLC44A3, SLC47A2, SLC4A3, SLC4A4, SLC5A10, SLC5A8, SLC5A9, SLC6A11, SLC6A19, SLC6A4, SLCO4C1, SLCO6A1, SLIT1, SLITRK5, SMIM32, SMIM38, SMN1, SMYD2, SNAP25, SNAP91, SNORC, SNURF, SOFU1, SOX11, SOX3, SOX6, SPINK9, SPP1, SPSB4, SRCIN1, SSC4D, SSTR3, ST8SIA3, STK33, SUCNR1, SULT1C4, SV2B, SYNGR1, SYT13, SYT6, TACC1, TAFA4, TAL2, TBCE, TBL1Y, TDRD5, TENT5D, TEX35, TM4SF4, TMEM132D, TMEM151B, TMEM156, TMEM169, TMEM178B, TMEM179, TMEM200C, TMEM72, TMEM74, TMPRSS13, TNFRSF19, TNFSF14, TNNI1, TRAM1L1, TRIM17, TRIM40, TRIM45, TRIM50, TRIM63, TRIM67, TRIM72, TRPC5OS, TRPC7, TRPM8, TTC39A, TTYH1, TUBB4A, TUNAR, UBD, UBE2U, UGT1A9, UGT2A3, UGT2B11, UGT2B15, UNC5A, UPK3A, VAT1L, VAV3, VEPH1, VN1R1, VSX1, VTCN1, VWA5B2, WDR72, WDR91, WIF1, WNK2, WNT2B, WWC1, XAGE2, ZBTB20, ZC3H11B, ZCCHC12, ZDHHC23, ZFP3, ZIC3, ZIC5, ZMAT4, ZNF124, ZNF233, ZNF43, ZNF648, ZNF66
